Source: Rummagene, which extracts columns of genes from supplementary tables. Genes are given as human symbols even where the study used another organism, and not in the table's order.

Genes (9): CCL3 CCR5 CCL5 CXCL10 CCL4 CCL19 CXCR3 CXCL9 CXCL11
Column: v1.xml-Table_I-Unnamed_0

Paper: PMC3150841
